Paper: PMC5729458
Gene lists read by software from the paper's tables and supplementary files (Rummagene). Names were converted to human gene symbols, whatever the organism studied; row order is not kept.

Column: 13287_2017_Article_723.nxml--Gene
Caption: undertaking RNASeq-FastQ sequencing. The results of this study are shown in Tables 2 and **3**  Gene expression changes induced by 48-h cultures of MPCs with 5.0 μg/ml PPS relative to identical cultures of non-primed MPCsABCA8ABI3BPACANASNS*CACNA2D1CBSCD74CHI3L1CNN1COMPCRISPLD2DDIT4FLGFOSBGGT5FSTGHRLHIST2H3AHMGA1HMGA2IGF2LARGELRRC15MASP1METTL7AMTHFD2*NFATC2OLFML2APAMR1PHGDH*PIM1POM121L9PPSAT1PTX3SLC38A1*SLC7A11SLC7A5SVILTHSD4TMEM200ATPPP3
Genes (36): LRRC15, FST, TMT1A, GHRL, LARGE1, TPPP3, H3C15, CACNA2D1, ABCA8, CBS, ABI3BP, COMP, SVIL, FOSB, NFATC2, MASP1, IGF2, OLFML2A, SLC7A5, GGT5, THSD4, SLC7A11, ACAN, PTX3, CHI3L1, CNN1, PAMR1, HMGA2, DDIT4, PSAT1, FLG, PIM1, HMGA1, CRISPLD2, TMEM200A, CD74

Column: 13287_2017_723_MOESM1_ESM.docx-0-24_hour_Cultures; 13287_2017_723_MOESM1_ESM.docx-1-48_hour_Cultures; 13287_2017_723_MOESM1_ESM.docx-2-24_hour_Cultures; 13287_2017_723_MOESM1_ESM.docx-3-48_hour_Cultures; 13287_2017_723_MOESM1_ESM.docx-4-24_hour_Cultures; and 1 more
Genes (7): PTPRC, THY1, MCAM, NT5E, CD14, CD44, CD34
